Paper: PMC7211400
Gene lists read by software from the paper's tables and supplementary files (Rummagene). Names were converted to human gene symbols, whatever the organism studied; row order is not kept.

Column: veaa025_supplementary_data.docx-1-Reovirus_isolate
Caption: region of σC sequences of our isolates and σC sequences retrieved from the GenBank (**Supplementary Table S1**)  Click here for additional data file
Genes (7): ACKR2, CENPX, DIO2, DIO3, MAB21L3, UBA7, USE1
